Paper: PMC8669620
Gene lists read by software from the paper's tables and supplementary files (Rummagene). Names were converted to human gene symbols, whatever the organism studied; row order is not kept.

Column: DataSheet_1.xls-NSCLC-DEGs_string_interactions-node1
Caption: were upgraded to the highest score. Two independent investigators used the same criteria ( **Additional File 1**)  Click here for additional data file
Genes (244): KRT34, DLX5, CDCA2, CDCA8, CSF3, CENPE, NCAPD2, MKI67, PERP, NGEF, KLHL41, E2F1, CEP72, E2F2, DUSP1, GMNN, KRT31, PIF1, ACTG2, PITX2, PKP3, SFN, RAMP2, FOXM1, MELK, GINS1, IL6, LRP8, CKAP2L, CKS2, ADH1A, CHEK2, PBK, CHAF1A, DSC3, KIF4A, PCLAF, VEGFD, MCM2, NDC80, COL13A1, CCNE1, MCM8, KRT6A, GRIA1, SPP1, LMNB1, CDC6, ANGPT1, CDO1, SGCA, CFTR, FBLN5, ACVRL1, PLXNB3, CEACAM5, ADH1C, EGR1, KIF26B, SGO2, GGH, ERCC6L, CALCRL, COL10A1, OIP5, KCNA5, SGO1, BLM, KIF15, DEFA4, RSPO2, ADORA2B, BMP2, CENPU, FEN1, CTSH, ECT2, CXCL13, CLDN18, CP, THBS2, MMP13, MND1, FOS, LY6D, GPER1, GOLM1, ITGA8, NUSAP1, KRT16, SPAG5, KIF14, BUB1B, PRC1, BIRC5, RAD51, AOC3, ROBO4, PTPRB, DSG3, CETP, ANLN, CAMP, DNAH9, BRCA1, CAV1, KRT5, SHMT2, BUB1, ATAD5, ACTN2, OGN, PLAU, CDH5, KCNAB1, SPC24, RXFP1, UBE2C, AURKB, KIF18A, FANCI, EDN1, ATP1A2, DES, DSC2, DMBT1, ESPL1, KRT14, CX3CR1, DSP, C7, HELLS, CLDN1, MMP3, AOX1, CCNA2, MMP9, POLE2, AGTR1, HSPA12B, KIF23, ADAMTS1, TK1, ADAMTS8, CCNB1, IL7R, CENPN, DSG2, ITGB4, CENPL, DEPDC1B, CACNA2D2, AURKA, CDH3, COL17A1, LEFTY2, KRT6B, ATAD2, KRT13, EDNRB, CHRDL1, RFC4, CCNB2, KIF20A, AKR1B10, DTL, MCM4, RACGAP1, ALDH1A2, KIF2C, NCAPG, NUF2, CD93, HSPA4L, CDT1, CDCA3, SPRR1B, CHEK1, CCL2, GTSE1, CFD, KRT15, PAFAH1B3, ALAS2, RNASEH2A, KRT19, CENPO, SPC25, SELP, TIMELESS, NEK2, CDKN3, FUT2, ITIH3, COL7A1, CENPF, CENPA, PPARGC1A, DACH1, CENPI, RRM2, CEP55, ADAMTSL3, CTSV, PLK4, SACK1D, KNTC1, TPX2, MFAP4, PECAM1, KIF11, FABP4, CCN1, KRT77, CKS1B, ASPM, CENPH, GNG4, MMP1, LPL, E2F7, GINS2, E2F8, SERPINA1, LGR4, MMRN1, HMGA1, COL1A1, CYP24A1, RHOJ, MMP10, HMMR, NCAPG2, MCEMP1, TYMS, PITX1, GINS4, RAMP3, PKP1, B3GNT3, CKAP2, MCM10, EXO1, MYBL2

Column: DataSheet_1.xls-NSCLC-DEGs_string_interactions-node2
Caption: were upgraded to the highest score. Two independent investigators used the same criteria ( **Additional File 1**)  Click here for additional data file
Genes (258): HASPIN, CENPA, E2F2, SGO2, WDHD1, NCAPG2, SERPINA1, SGCG, CHEK1, NDC80, PLPP4, TIMP3, CDT1, KIF4A, RRM2, FUT2, PKMYT1, DNAI2, FOS, TP63, TRIP13, RAD54L, RAD51, ECT2, CLDN18, KIF18A, MND1, ATP1B2, FOXM1, EXO1, TTN, MMP10, SORD, C8B, KRT6A, DSC3, UBE2T, CEP72, CCNA2, MCM10, UHRF1, PKP3, SHMT2, RBP2, CCNB2, MELK, RELN, RECQL4, LY6D, VIP, CDC6, CP, HMMR, GOLM1, CENPU, MMP13, TFAP2A, FOSB, KRT6B, GRIA1, GREM1, SPP1, MFAP4, PLPP2, SEMA3G, TICRR, PKP1, UBE2C, CCNE1, FANCI, ZBTB16, CXCL13, KIF14, GAD1, CNN1, PLAU, CHEK2, VWF, PRELP, AOX1, LYPD3, PRC1, EDNRB, KCNB1, KRT15, NUF2, ADAMTS8, TBX4, CKAP2, KIF11, TNS1, KRT16, DES, E2F8, TEK, GTSE1, LYVE1, DSG3, COL1A1, TYMS, RHOJ, KIF23, GGH, NUSAP1, THBS2, STARD8, ERCC6L, LEFTY2, RAMP2, DTL, RACGAP1, CENPF, NCAPD2, SPC24, DEFA4, RASGRF1, COL17A1, CENPL, DLX5, ZWINT, KRT34, GNG4, MCM4, SIX1, ADAMTSL3, CALCRL, BIRC5, GINS2, KRT14, MCM8, XRCC3, RSPO4, CFD, ITGB4, KIF2C, PERP, CDCA3, TSPAN7, GINS4, KIF15, TROAP, ENG, OIP5, EZH2, CENPH, CENPE, NEK2, LPL, COL13A1, SHCBP1, GMNN, TPX2, PMAIP1, NOSTRIN, OGN, HSPA4L, CYP27B1, FEN1, STOM, FUT3, EDN1, CAV1, KNTC1, AURKB, MKI67, CDH5, POLE2, CFTR, KCNAB1, DSG2, ZFP36, RAMP3, MAOB, RSPO2, MYBL2, THSD1, HSD17B6, CLDN5, SPRR1B, KRT80, NCAPG, BUB1, BRCA1, PLPP3, GPER1, TIMELESS, KRT31, NPNT, IRF6, KIF20A, SFTPD, CENPN, KRT5, PTPRB, MMP3, CTSH, ESPL1, NUP155, RXFP1, RAD54B, SPAG5, SSTR1, STARD13, SLIT2, IL6, CDKN3, GSTM5, CKS1B, KIF26B, TWIST1, TK1, TMEM132A, E2F7, PECAM1, VEGFD, KRT77, SH3GL3, SGO1, SPC25, CDCA8, IL7R, ITGB8, DLX6, SFN, PLOD2, SMAD6, CHRDL1, CENPO, DSP, DNAI1, CX3CR1, CKAP2L, COL7A1, PLK4, MCEMP1, BUB1B, PPARGC1A, LMNB1, SPRR2A, TCN1, CCN1, PCLAF, CEP55, CKS2, MMP9, ADH1C, MCM2, MMRN1, RNASEH2A, RFC4, CCNB1, KRT19, PBK, CYP3A7, CENPI, E2F1, AURKA, CHAF1B

Column: DataSheet_9.xls-GSE161116_top_table-ID
Caption: early growth response protein 1 (EGR1), complement component C7 (C7), interleukin-6 (IL6), B-lymphocyte antigen CD1**9**  Click here for additional data file
Genes (764): COL3A1, IL5RA, CD19, FCGR2A, IRGM, CD40LG, COG7, A2M, HDAC3, FN1, MCAM, CCND3, IL24, TLR1, BTLA, MNX1, IL17RA, C4B, PLA2G6, RORC, HLA-DRB4, MEF2C, ARG2, CHUK, TOLLIP, HLA-C, IFNA2, IRAK4, CD47, LCK, MAGEC1, HLA-B, PRKCE, CD1C, CXCL10, MERTK, CRP, CXCL1, IL1B, IFIH1, CD163, CD2, TBK1, HLA-DOB, MEFV, CD1D, C2, MBL2, GPI, IFNA7, ITGB2, PDGFC, ZNF346, CD6, CFP, TLR2, SSX1, IL17B, IFNL2, PRG2, CCL5, DUSP6, ALAS1, IRF2, CD58, RORA, HLA-DRA, TYK2, CSF3, EGR2, TNFRSF11B, IL1R1, FOXJ1, GPATCH3, NFKB2, CASP10, RELB, HAVCR2, LRP1, HMGB1, CASP8, BMI1, SLAMF1, CD83, AICDA, ELK1, NFATC1, EP300, HLA-G, IL7R, CCL17, F13A1, IGF1R, AMBP, MTMR14, CD5, TAL1, ETS1, GZMA, SH2D1B, CCL7, IL2RB, SLC11A1, IL17A, CXCR4, LAMP2, CCL11, CCL28, CMA1, CYFIP2, LTA, CD24, LILRB1, ISG20, HSD11B1, KLRG1, CD1E, INPP5D, DOCK9, ANP32B, CXCR3, TBX21, TNFRSF1A, CTAGE1, CD180, ANXA1, CCR7, TPTE, GUSB, PSMD7, ATG5, F2RL1, IGF2R, JAK1, CX3CL1, CKLF, CD40, G6PD, ITGB3, SELL, ADORA2A, CSF1R, IL3RA, CEACAM6, DUSP4, CARD11, KLRK1, GZMK, ENTPD1, IL9, CCL4, ICOS, ABCF1, CD1B, FPR2, IL15, FOXP3, NCF4, TAP2, LILRA4, CTSS, CD28, CD38, SAP130, TRAF2, CARD9, CD55, MAGEA12, MAGEA4, LAIR2, BATF, C8G, IFIT1, SIGIRR, HLA-A, FCER1G, LILRA1, MAP2K2, IL12RB2, CD37, IL10, FCER2, ICAM1, NCR1, ATF2, TLK2, LGALS3, NOTCH1, LAMP1, SH2D1A, IL2RA, ITGA2, MPPED1, MAPK1, CD247, MAGEA3, IL2RG, IRF8, RRAD, GZMM, KIR3DL3, NOS2, STAT1, IL36R, LAG3, ECSIT, IL13RA2, IFITM2, POU2F2, IL32, PPARG, ATG10, ABCB1, PSEN1, S100A8, IL17F, CDK1, TNFRSF18, RELA, MAP3K1, NCAM1, IL25, IRF4, IL23A, KIR3DL2, GAGE1, IL19, IFI35, YTHDF2, HLA-DMA, USP39, TBP, TNFSF15, SDHA, IGLL1, SPO11, TXNIP, KLRC2, TNFRSF1B, S100A7, IL26, NOL7, IRAK1, OAS3, CSF3R, ITGA5, STAT6, FCF1, TRAF3, ST6GAL1, CD81, TLR7, PRF1, MAPK14, DPP4, CXCL11, CCL24, MSR1, CEACAM1, NLRP3, CXCL2, ISG15, ZNF143, TP53, CCL15, IRF3, EOMES, CD244, TLR10, GZMB, IL16, IFNB1, CDH5, COLEC12, CLEC6A, SELE, FLT3, IL27, TLR9, RIGI, C6, TCF7, CD276, HPRT1, ARG1, TFE3, EWSR1, RUNX1, CXCL14, EGR1, CXCL13, JAML, CCL1, SERPING1, NOD1, THBD, IL15RA, CD46, ATG12, TMEFF2, TGFB2, IRF5, IL1RN, NFATC4, CD3D, ITGA6, CCL16, CD200, CXCL6, NFATC2, IL13RA1, PMCH, TNFRSF9, CCL3, PBK, IKBKE, MAGEB2, LILRA5, IFNA8, TNFSF13, BCL2L1, ICAM2, CCL8, NT5E, TTK, BAGE, USP9Y, IL6R, SLAMF7, HLA-DQA1, POLR2A, CXCL12, CASP1, HLA-DPA1, MAP3K7, APOE, ATG7, SPN, LCP1, ITGB4, DHX16, IL21R, PTGDR2, CD9, C1QB, HLA-E, CXCR1, IL3, FCER1A, PRPF38A, TFEB, CLEC5A, TNFRSF12A, MAPK11, CCL3L1, CD164, STAT5B, TICAM1, PSMB9, VCAM1, CCRL2, IL4R, NUBP1, CD99, ILF3, RPS6, DDX43, APP, IL10RA, GATA3, FCGR2B, CXCR6, TRAF6, SMAD2, PECAM1, ITGAX, TREM1, TRIM39, RIPK2, TAB1, CAMP, IL11RA, IL18RAP, NOD2, CCR5, CD44, CFB, TMUB2, IL22RA1, DMBT1, PDCD1, CTSH, SMPD3, TNFSF18, JAK2, IFITM1, PASD1, MICA, C5, CD8A, NRP1, CCL13, RUNX3, TXK, REPS1, BTK, HLA-DQB1, ULBP2, MST1R, MAP2K4, TNFSF8, CD8B, SERPINB2, MAF, IFIT2, VEGFC, RAG1, ROPN1, TNFRSF17, ATF1, IFI16, PLA2G1B, ATG16L1, CD84, STAT4, CCL23, CCL21, MUC1, CD14, TNFRSF13B, PRM1, CCL26, IFNAR1, CCL19, CD63, PAX5, S100B, CXCL5, AXL, CCR2, LCN2, LY86, TAPBP, MICB, CC2D1B, TNFRSF11A, TNFRSF13C, CTAG1B, BCL10, REL, IL12RB1, IL22RA2, CD79B, BIRC5, CLEC4C, ITCH, CD22, CD48, MAGEC2, THY1, ICAM3, FADD, CMKLR1, FYN, TIGIT, POLR1G, ALCAM, TFRC, BCL2, PIK3CG, SPACA3, PYCARD, CR2, C1QBP, CD70, CLU, MRC1, PPBP, CCR1, DNAJC14, LILRB2, CREBBP, MR1, MARCO, SYT17, GNLY, TNFSF11, BST1, IFNA1, THBS1, TAP1, TNFSF4, LY96, NFKB1, ICAM4, CTSL, PDCD1LG2, F12, IL12B, IDO1, CLEC4A, CCL20, KIT, MRPS5, PSMB8, CNOT4, S100A12, CHIT1, PRAME, LTB, IL11, IKBKG, SPANXB1, SLAMF6, ZNF205, EIF2B4, ATM, CD53, MAPK3, IL18R1, CCL22, CD3G, CFD, SAA1, SOCS1, ITGB1, CDH1, TLR6, CLEC7A, CTSG, SSX4, ITK, TREM2, EBI3, BCL6, JAM3, CD96, PSMB10, CCL25, CSF2, GZMH, HCK, ITGAE, C8A, MAVS, NFKBIA, CCR3, IL33R, LIF, CD68, FUT5, CTSW, IFNAR2, SELPLG, CD207, BLK, CASP3, BAX, IFI27, EPCAM, FUT7, IRF7, CXCR5, ELANE, ZC3H14, IL13, KLRD1, CD74, XCL2, CXCL16, AMMECR1L, SF3A3, ITGA2B, CD86, TLR8, HLA-DRB3, BLNK, IL22, CD3E, IFNGR1, MS4A2, CCR6, MAP3K5, TGFB1, CD80, IL6, TARP, MAPK8, SYK, CD7, TLR4, SH2B2, C9, JAK3, C8B, CREB1, FOS, ITGAM, HRAS, CSF2RB, ITGA1, LTK, TNFSF13B, PVR, IL1R2, PIN1, PRKCD, TNFSF12, ZAP70, LAMP3, PTPRC, CCR4, NLRC5, KLRF1, IL6ST, CEACAM8, MME, KLRC1, NUP107, IL2, SIGLEC1, POU2AF1, DDX50, IL23R, IL1RAP, CXCR2, ABL1, TIRAP, CTCFL, LBP, TNFSF10, AIRE, CT45A1, LYN, PSEN2, SPA17, BID, TNFRSF8, BST2, IL12A, CTLA4, CCR9, LTBR, TANK, IL34, SYCP1, SPINK5, TNFSF14, CD34, CCL27, CX3CR1, PLAUR, IFNG, PPIA, NFATC3, CYBB, TNFAIP3, LRRN3, IL17RB, CFI, CYLD, HLA-DMB, MAP4K2, CCL14, MFGE8, FEZ1, C1S, TNFRSF4, ITGA4, STAT3, TPSAB1, PTGS2, IL1RAPL2, FCGR3A, C1QA, AKT3, PSMB7, FAS, IFNA17, IL18, SPP1, AGK, TICAM2, CCL18, SBNO2, CXCL3, CD160, CD209, IRF1, HAMP, CD79A, C1R, STAT2, PDGFRB, IL21, PLAU, CEBPB, HLA-DPB1, UBC, C4BPA, ADA, IL1A, MAGEA1, CD36, TLR5, MX1, ERCC3, IL4, LTF, ITGAL, FCGR1A, PIK3CD, CDKN1A, NEFL, VEGFA, KLRB1, LILRB3, CD1A, IL5, PNMA1, C3, CD4, CD33, GTF3C1, MASP2, TNF, MS4A1, SMAD3, CREB5, TNFRSF10C, TNFRSF14, CR1, ENG, MAPKAPK2, LY9, CD27, MIF, FLT3LG, OSM, ZKSCAN5, KIR3DL1, TUBB, MYD88, DEFB1, CD59, MAP2K1, MASP1, CNOT10, C3AR1, C7, IL7, IFNL1, CSF1, SEMG1, CD274, TNFRSF10B, IKBKB, EDC3, CXCL9, IRAK2, ICOSLG, CCL2, TLR3, XCR1

Column: DataSheet_3.xls-string_interactions-node1
Caption: using contingency tables to calculate the Cohen’s Kappa Index ( Additional Files 2 , **3**)  Click here for additional data file
Genes (167): HLA-DOB, CD34, CD2, CDH5, IFNAR1, CD36, CD44, IL4, CXCR4, IL33R, IRAK4, CD180, BCL2, IL12RB2, SERPING1, TNFRSF4, IFNA2, CD40LG, JAK3, THBS1, CFP, BST1, CD1B, TNFRSF13C, CXCL11, TNFRSF17, IL2RG, ITGA4, C1S, CXCR5, IL18RAP, CD27, FCER1G, CTSG, IL15RA, CD22, CCL21, IL3RA, IL12RB1, IL6, CXCL9, ITGAX, CSF2RB, CD8A, CD4, PDCD1, CCL13, CFD, CD244, ICAM4, IL21, CD74, C1R, CCL1, CD8B, IL10RA, KLRC1, ETS1, CCL11, CD247, IL11, CXCR3, CD1D, IFNL1, IFNG, KLRC2, TNFSF13B, CXCL13, GZMA, ITGB3, LTB, ICAM1, RUNX3, C7, IRF4, FCER1A, PSMB10, IRF8, CD28, BTK, CEACAM8, JAML, CD3D, CCR7, CLEC4C, CYBB, CD19, LCK, SH2D1B, TLR7, TNFRSF11B, LTF, IL1R1, CCR2, FOXP3, HCK, CD79A, CD79B, ITK, CRP, CCL2, CD5, CLEC6A, HLA-DRA, CCL5, KLRG1, F12, KLRK1, IL1B, ATM, CXCR2, CSF1R, C4BPA, TNFRSF8, CXCL2, IL21R, COL3A1, SELE, MYD88, CTLA4, CD53, CD40, CD1C, MAPK11, CD80, GZMB, IL18R1, CCR5, EGR1, IL15, IL7R, C8A, CCR4, GNLY, TNFSF12, ITGAL, PDGFRB, A2M, CHIT1, HLA-G, CD3E, C6, JAK2, HLA-DPB1, IFNA7, SH2D1A, FCGR3A, FLT3, TNFRSF1B, FYN, LY96, KIT, CCL22, CARD9, IL2RB, LCP1, TNFRSF13B, LTA, CXCL12, PECAM1, HLA-DPA1, CCL19, PTPRC, S100A12, CD3G, CCL16, CD1A

Column: DataSheet_3.xls-string_interactions-node2
Caption: using contingency tables to calculate the Cohen’s Kappa Index ( Additional Files 2 , **3**)  Click here for additional data file
Genes (167): PIK3CG, PTGS2, LILRB1, HLA-DRA, KIT, CCL19, CCR5, IRF4, NLRP3, ZAP70, IL7R, SLAMF7, CCL21, MS4A2, SLAMF6, TNFSF13B, CEACAM8, TNFRSF4, PDCD1, CYBB, CLEC4C, CCL16, CXCR4, MAPK11, HLA-G, FLT3LG, CXCL2, KLRK1, CD70, TLR8, IL3RA, IL1B, IL12RB2, IL1R1, TNFSF8, CD80, CXCR2, KLRC1, CFP, LY96, CXCR5, CXCR3, PECAM1, LILRB3, CD3G, HLA-DPA1, TNFSF12, IL18RAP, KLRC2, IL15RA, PDCD1LG2, CD22, CD19, C1S, CD38, CRP, HCK, ITGAL, VEGFC, CD7, LTF, FCGR3A, CCR2, IL22, ICOS, TNFSF10, CCR7, THBS1, GZMB, CD79A, PTPRC, CD40, FCER1G, CCL13, IRAK4, PDGFRB, LCK, CD28, SERPING1, CFD, SH2D1B, TCF7, PRF1, PAX5, CTLA4, TNFSF14, MX1, STAT4, CCR4, CD247, FOXP3, TLR10, ICAM1, CD36, CD74, CD8A, LTA, GZMA, IL6, SLAMF1, IL2RB, TNFRSF1B, JAM3, LILRA5, SH2D1A, CXCL9, CD8B, HLA-DOB, ITK, CXCR6, PSMB10, THY1, CD48, CHIT1, LILRB2, IFNG, IL21R, SELE, CR2, IFNAR1, SPN, S100A8, TOLLIP, IFNA7, IL2RG, FCER1A, LTB, CXCL12, CD53, MYD88, TLR7, CD3E, FYN, CD79B, JAK3, IL16, CD5, TLR9, HLA-DPB1, JAK2, IL4, LAG3, CD4, IRF8, IL34, SPO11, ITGAX, CD83, VCAM1, KLRG1, C8A, CD3D, TNFRSF13C, CCL5, C8B, NCR1, CD40LG, TNFSF4, RUNX3, C7, CXCL13, ITGB3, ITGA4, CXCL11, MEF2C, SELL, GZMK
